Paper: PMC6406996
Source: Rummagene, which extracts columns of genes from supplementary tables. Genes are given as human symbols even where the study used another organism, and not in the table's order.

Column: cells-08-00172.nxml--Target
Caption: and normalized to TATA box binding protein (TBP). All primer sequences are listed in **Table 1**  List of primersACC1ACLYETFAETFDHFASNGLS1GLS2GLUD1GLULGOT2TBP
Genes (10): ETFDH ACLY GLUL TBP GOT2 GLS ETFA GLS2 FASN GLUD1
